Paper: PMC11311681
Source: Rummagene, which extracts columns of genes from supplementary tables. Genes are given as human symbols even where the study used another organism, and not in the table's order.

Column: cells-13-01248.nxml-Table_3-CD_Marker
Genes (5): CD34 PTPRC THY1 NT5E ANPEP
